Paper: PMC7727926
Gene lists read by software from the paper's tables and supplementary files (Rummagene). Names were converted to human gene symbols, whatever the organism studied; row order is not kept.

Column: v1.xml-Extended_Data_Table_1-Ab-2_ctx-M6Pn
Genes (9): AGAP3 BAG5 CD99 ORC2 QDPR SCO2 TFDP1 UBXN6 WDR11
